Gene lists read by software from the paper's tables and supplementary files (Rummagene). Names were converted to human gene symbols, whatever the organism studied; row order is not kept.

Genes (5): C2, C3, CD1A, CD4, SLC25A5
Column: v1.xml-Table_1-No

Paper: PMC4242800
